Paper: PMC4278354
Source: Rummagene, which extracts columns of genes from supplementary tables. Genes are given as human symbols even where the study used another organism, and not in the table's order.

Column: v1.xml-TABLE_3-Gene_symbol
Genes (16): ACTA2, CALD1, IGFBP4, PDGFRB, SPARC, MMP2, COL3A1, MSN, TGFB2, AQP1, CCN2, FN1, CAMK2N1, TFPI2, VIM, CCL19
